Paper: PMC11252326
Gene lists read by software from the paper's tables and supplementary files (Rummagene). Names were converted to human gene symbols, whatever the organism studied; row order is not kept.

Column: 41408_2024_1101_MOESM1_ESM.xlsx-Table_2-Unnamed_2
Genes (6): ASXL1, JAK2, TET2, TP53, PPM1D, DNMT3A

Column: 41408_2024_1101_MOESM1_ESM.xlsx-Table_3-Unnamed_2; 41408_2024_1101_MOESM1_ESM.xlsx-Table_4-Table_4_Sample_sizes
Genes (7): PPM1D, JAK2, STUB1, TET2, DNMT3A, ASXL1, TP53
